Paper: PMC12353749
Gene lists read by software from the paper's tables and supplementary files (Rummagene). Names were converted to human gene symbols, whatever the organism studied; row order is not kept.

Column: Table2.xlsx-OS_related_genes1065-Supplementary_table_2_The_list_of_oxidative_stress-related_genes
Genes (1065): AGER MAOB DMD ESR1 NDUFS3 HPRT1 NCF2 PLAT FYN ACE2 NDUFA1 MAPK8IP1 BAK1 ALDH1A1 TEK MMP2 PLA2G7 PPP1R15B HSPA9 NDUFA2 POMC IL1RN STK25 GSR DNMT1 FMO2 JUND MT-ND4 ALKBH2 CASP1 SYNPO2 TNFSF11 MAPK14 CACNA1C RPS27A CSNK2A1 EPX ABCC1 OXA1L MIEF2 NDUFV2 CPT2 CFLAR PTEN COX4I1 DYNLL1 NOX5 CRAT FPGT-TNNI3K BMI1 AOC3 ITGB2 ADIPOQ CYP2D6 SLC8A1 GHRL TTN IL17A PECAM1 ATP2A2 FMO5 LMNA LCN2 PON2 OPA1 EIF4E MAPK7 COX6B1 SOD1 HBA1 GLRX ITGB1 SLC25A26 SOD2 IRS1 IL4 PLG CYP3A5 CYP1A1 EPAS1 SFPQ IKBKB GSTM1 CFTR ELANE NDUFA6 STAT1 HSPA5 IL1B NPPA UGT1A1 EIF2AK3 GPX8 MT-ND6 HSPD1 MFN2 GTPBP3 PRL HDAC1 ALOX12 S100B CALM3 PDGFB RARA PRKCA EIF2AK1 SLC17A5 TARDBP TXN COXFA4 ADM ATP5PF OXT CALCA FDXR HDAC2 MAP2K2 PDE5A HMOX1 CLU HERPUD1 VIM MDM2 CS PPARD F5 PPP1R12A CRP IMMT H6PD NAMPT SHC1 SESN1 SLC1A3 MAP2K6 BCL2A1 NFKBIA C2orf69 EZH2 PNPT1 GSTP1 EDNRA SDHD SGCB CSF1 QRSL1 COX8A DDAH2 CREB1 PKP2 PIEZO1 FOSL1 SUCLA2 CDKN1A TIMP1 BCKDHB MRPL3 MMP13 IRF1 SCN5A BRAF EIF4G1 SLC7A11 NR4A2 LONP1 MUC1 TRPA1 CYP2C8 ADCYAP1R1 HADHA CYP24A1 TMEM161A IL3 DAXX ADA MECP2 GPX3 SNTA1 EPHX1 KMT2B ATP5F1E PPARGC1A TRAP1 EPHA3 ETFB IL10 CDK1 VCP CRHR1 IL2 LPA CYP2E1 HADHB GJA1 HSPA8 ASS1 SMAD2 MRPS28 CAMK2A GFAP KRIT1 CYP2B6 PPP5C SCN4B CDC42 NDUFS8 ANGPT2 DDIT3 GBA1 CYP20A1 AKT2 MRPL12 TH CALM2 IL13 PRDX2 HSP90AB1 SGK1 NR1H2 GSTA1 TRPV4 TRAF6 BCS1L BRCA1 STAT3 PRDX4 BBC3 YBX1 SUOX NFKB1 ACACA AR POR CYP27A1 BACH1 NOS1 PIK3R1 MT-ATP6 GCK AKAP9 FOS CAMK2G VCAM1 GUCY1A2 IDO1 PRKN TOR1A BLVRB GATB GPX6 ZFAND1 FGF1 NOX1 TRMT10C CLEC4A TXNIP PDIA3 BACE1 NDUFA8 TNNI3K PCNA NDUFAB1 SIRT1 NOS3 NARS2 LPL SERAC1 DECR1 RYR1 IL18 GSTA2 GLUD1 GFM2 POLR1C ABCB1 PTGS1 PTGIS GRB2 HBEGF TREM2 PC TIPE1 G3BP2 PPIA EIF4EBP1 JUN ELN GPX7 AHR SNAP25 TPO CYP1B1 APOH CHCHD10 GCDH IL12B DUSP19 PTPN3 PRKAA2 LDHA MB SDHA CASP4 SDHAF1 FBXL4 NFE2L2 FKBP5 EME2 GLRX2 KLF4 MAP2K4 CRYAA GLA KCNE1 GPT NRF1 CASQ2 MTFMT MICAL1 STUB1 HSPG2 OPRM1 S100A9 GLO1 HSD17B10 NEIL1 SIGMAR1 MYC OSER1 GPX4 TFAM HDAC9 TIA1 ADH1C HYOU1 QDPR ATF2 GCLM SCO2 CEBPB HBG2 SLC4A1 SOD3 TGFB2 PRORP SERPINF1 ACHE SYK MAPKAPK5 UCN3 DYRK3 TSPO CD36 HAO1 TIMM22 ICAM1 CRH ALDH2 ESR2 PAH CCN2 TP53 CTSB HSD17B4 ARG1 SCP2 IL6 MRPL44 HMGCR TRDN MAPK9 NUDT1 NDUFA10 DNM1L KCNMA1 TP73 MT-ND5 IDH1 RAC2 DNAH8 NAGLU PRKCD MICOS13 MANF HBA2 CXCL1 PML RYR2 CBS OXR1 ASL NOSIP EPO PPP1R15A GAD2 CASP7 NOA1 MT-ND1 CREB3L1 CP SCN2A ANK2 PPARG ATXN3 PRDX6 CDKN2A HSP90AA1 ATXN2L CACNA1S BDNF SRXN1 MSRA MMP3 PLA2G2A HTR1A ADH7 FMO3 ATP13A2 CYP4F2 HRAS HMGCL TALDO1 LIAS SCARA3 SLC7A1 ANXA5 JAK2 RPS6KA5 PDK1 MAP3K7 KCNJ5 MGST1 ADPRS AGTR1 KNG1 OGDH MTRR ADRB3 KL GSTM3 RORA HIF1A PSIP1 PLA2G4A DHCR24 TRMT5 RET AGT RAF1 SPG7 COL2A1 FMR1 ETFDH AKT1 MAOA YY1 AKR1C1 SPP1 MICA CHCHD4 TNFRSF1B NDUFB8 CHKA GFM1 RNASE3 CAV3 VDAC1 CCK IGF2BP1 ACADS AKR1A1 ERCC8 ADAMTS13 SELENON CACNA1A MDH2 PLCG2 MT-CO2 NOTCH3 MRPS7 CASP3 SCARB1 PARG LYRM4 SP1 ADRB2 BECN1 TGFB1 S1PR1 ODC1 SLC22A5 YARS2 CXCL8 CPOX NFS1 PTPN11 TSC2 HSP90B1 EEF1A1 ME1 GPX1 NTRK2 PARP1 ATXN2 VCL CASP9 TP53INP1 ABCA1 PSMA7 MRPS25 PPOX APP GAL SLC18A3 ATG9B NQO1 NGB NPC1 VARS2 TYR ARNT TLR4 MAPK13 CASP8 CTNNB1 CARS2 PDIA2 ALOX15 PRKG1 CYB5R3 TNFSF10 KCNQ1 PSEN1 MT-ND2 ACADVL PARK7 NPM1 POLRMT XDH DDX3X CUL3 PNKD SIRT6 BIRC5 APOA1 UBB EIF2AK4 STK39 EHHADH TPH1 PRKDC GSTM2 ATF6 ANG PRNP EGF CNR1 TERT MAPT NDUFA9 GUCY1B1 SLC25A20 TGM2 ACE CDK4 FXN FGF7 CALM1 CHUK ATP5F1B KRAS PTCD3 FTH1 KCNJ2 NPPB TXNRD1 VDR CCND1 VEGFA OLR1 APOB TACR1 ARG2 MRPS2 FN1 NDUFV3 HSPA14 FAS CDK5 TRIB3 UBC PINK1 MRPS16 CALR KLK3 FAM120A SLPI TRPV1 PRKAB1 PRKD2 GAPDH HSPA1B REST LTF MUTYH RAC1 DNM2 MSR1 KCNH2 PRDX5 WARS2 HADH TLR2 UCP1 MAF ACTB PRKAA1 CPT1A NDRG1 SLC25A3 POLG ACOX1 PTH CD40 CDKN3 F2 ERO1A DGUOK KLF2 CRHR2 OGFOD1 SELENOP CHEK1 HDAC6 GFER FTO SDHB ATR TPM1 EIF2B5 NAT2 LRRK2 RPTOR CREBBP CHGA GSS CDK6 ALDH3A1 CYP19A1 UCP2 HGF TNF AOX1 PTGS2 PRKCG NOX4 DAPK1 SURF1 KCNE2 TTR NUBPL KDR TG GCLC ROCK1 CDH5 PRKCZ WRN SETD2 MRPS14 SCD CDKN1B ENDOG SCN4A UCN2 THBD DBH VHL FARS2 ITGAM NR3C1 DSPP PTK2B CCL2 NDUFAF1 P4HB PRKCB TRPM2 SERP1 UCN CCNA2 CD44 AKR1B1 SERPINA1 ALKBH1 PRDX3 BRF2 SDHC PON3 ACTA1 ABCD1 TRIT1 HBB CYP3A4 OXSR1 MSRB2 PIK3CA MRPS22 BAD GSTO2 HSPA13 MT-CO1 HMGB1 GADD45A CHEK2 ABL1 HSPB1 HTT MIF RPS6KB1 LBR RPS6KA4 MRPS23 PGD BAG3 PDHA1 CYB5A FASTKD2 PLA2G6 GSTT1 MYH7 ACAD11 LOX OGG1 CRLS1 CCL3 SQSTM1 SLC2A4 UCP3 ISCU TUFM DUSP1 SRC NDUFS2 PVALB SESN2 APEX1 PIK3CG FLT1 HSF1 LEP RPA1 PLCG1 ACO1 SIRT3 IREB2 SLC6A4 MT-ND3 PON1 MAP3K5 FOXO4 MAPK10 ALB OXTR ATP1A3 EDN1 CREB3 NGF ACADM CYBA IFNG SERPINE1 HSPA4 ALDH3A2 NOSTRIN DLAT SLC25A1 SLC2A1 CYP3A7 MLYCD NDUFS6 TARS2 PPIF MMP9 ALDH9A1 SFXN4 MSRB3 JUNB PPIG MAP3K1 PRKD1 TAMM41 STIP1 UQCRQ MIPEP GSTZ1 EPRS1 STK4 NDUFB9 FGF2 RCAN1 TREX1 THBS1 GRIA1 GLUL GSK3B NCF4 ALAD RXRA GGA2 CDC25C ATP5F1A C1QBP ERN1 CXCR4 RHOA MAPKAPK3 CYBB VKORC1L1 ADCYAP1 OMA1 MCL1 APAF1 CAPN2 COX5A FOXO3 GSTM5 LGALS3 MT-CO3 FTL SELL ECHS1 GRIN2B NEIL2 COMT APOE NOL3 NTHL1 NR2C2 PTPN1 AMBP DUOX2 F3 HFE XIAP BCL2L1 FOSB TAC1 FUS ACAA1 SLC1A1 NDUFC2 GPX2 BCL2L11 MT-CYB INS DSP UGT1A6 TXNRD2 CCL5 CYP11A1 GDF15 GSTM4 CYP17A1 CHAT MBL2 RAD51 AKR1C3 CYCS IGF1R FANCD2 ADH5 TUBA1B PTK2 HMOX2 GSTA4 MMP1 ALPP AGRN MTO1 AARS2 RETN MAP2K3 GGT1 ETFA ATF6B SREBF1 CASP2 NDUFS7 TJP1 ATP5MK ACO2 CYP2J2 TXN2 MSRB1 EPHX2 PRDX1 S100A8 SIRT2 PXN EGR1 TSFM NFE2L1 PDLIM4 CYP11B2 DLD CAT CRYAB E2F1 ATF4 NUDT5 GH1 ANXA2 ADCY5 EEF2 CD40LG APOA2 CPT1B ELAC2 ZFP36 CAV1 TECRL ALOX5 BDKRB2 SLC25A4 BRCA2 HSPA1A FH CIRBP NLRP3 ACOX2 MAPK12 NDUFB10 REN UQCRFS1 AHSP SLC6A3 GUCY1A1 IL1R1 DRD2 COA8 PLAU MAPKAP1 MICB ATF3 G6PD SELP PDYN MAP2K1 KEAP1 MAPK1 CYP2A6 FAAH NR3C2 PPARA VASP SPR G3BP1 AIFM1 SELE FASLG BMP6 MAPK11 OSGIN1 VWF SORD NDUFV1 TRIM21 CDK2 EGFR MGST2 ACADL IGFBP1 TNFRSF1A NDUFA12 CTSD FOXO1 IL1A MMUT ERCC6 TF F8 AS3MT SST C9orf72 LPO FMO4 RB1 DLG4 MRPS34 SNCA GCH1 NOTCH1 ACP1 CYP1A2 HTRA2 BAX MAP2K7 XBP1 MTHFR CYC1 SYVN1 VIP NDUFAF2 CYP2C9 HRH2 MAPKAPK2 DDAH1 MTR GATC GSTO1 INSR IKBKG NOS2 CYGB SMAD4 XRCC1 ACAD9 VARS1 OSGIN2 NPY MAPK8 EARS2 MTOR SMAD3 H2AX ELAVL1 TRAF2 EIF2AK2 ZC3H12A CYP4A11 RANBP2 BCL2 PSEN2 ELK1 EP300 NDUFS4 COL4A1 MPO IGF1 PEX5 PTS STK24 FMO1 NOS1AP NCF1 TFRC HP ATM ITPR1 MAPK3 ADRB1 RUNX2 GPX5 HTR2A CYP2C19 BCHE EIF2S1 EDNRB HCRT SMPD1 NDUFS1 RELA BMP2 MTRFR
